Paper: PMC5972277
Source: Rummagene, which extracts columns of genes from supplementary tables. Genes are given as human symbols even where the study used another organism, and not in the table's order.

Column: fphar-09-00431.nxml--Gene_name
Caption: Table **2**  GPCR expression in Triple-negative breast cancer cells: The 23 commonly detected GPCRs in four triple-negative breast cancer cell lines with expression (ΔCt) normalized to 18S rRNAP2RY11FZD1BAI2GPR161TBXA2RMC1RGPR135
Genes (7): ADORA2B F2R FZD2 FZD4 FZD6 GPR153 OPN3

Column: fphar-09-00431.nxml--Gene_name_1
Genes (8): ADGRA3 ADGRG6 ADGRL2 FZD7 GABBR1 GPRC5B OXTR S1PR3

Column: fphar-09-00431.nxml--Gene_name_2
Genes (7): ADGRB2 FZD1 GPR135 GPR161 MC1R P2RY11 TBXA2R
